Paper: PMC7367890
Gene lists read by software from the paper's tables and supplementary files (Rummagene). Names were converted to human gene symbols, whatever the organism studied; row order is not kept.

Column: 42003_2020_1090_MOESM3_ESM.xlsx-TFEB_qPCR_S1c-Unnamed_2; 42003_2020_1090_MOESM3_ESM.xlsx-TFEB_qPCR_S1c-Unnamed_8
Caption: the upper whisker extends from the hinge to the largest value no further than **1**  Supplementary Data 1
Genes (6): GAPDH GBA1 HEXA PIP4P1 SQSTM1 TFEB
